Paper: PMC10590704
Source: Rummagene, which extracts columns of genes from supplementary tables. Genes are given as human symbols even where the study used another organism, and not in the table's order.

Column: mmc2.xlsx-Sheet_1-Only_pVI
Caption: Multimedia component 2
Genes (95): ACAN, ACTA2, ARPIN, ATP1A1, ATP5F1A, BAG3, BCLAF1, C4A, CDK13, CYC1, DDB1, DDX5, DHCR7, DNAJC10, EEF1D, EFCAB6, ERH, H1-10, H2BC1, H3C1, HACD3, HAX1, HBA1, HNRNPC, IMPDH2, ITCH, LBR, LMNB1, MIF, NEDD4, NEDD4L, NKAP, NPM1, NUCLEOLIN, PABPC4, PCNA, PDE10A, PKP1, PLBD2, PPM1B, PRELP, PRMT5, PSMC4, PSMC5, RAB15, RECQL, RPL10, RPL12, RPL13A, RPL14, RPL17, RPL18, RPL19, RPL21, RPL23A, RPL24, RPL26, RPL27, RPL27A, RPL3, RPL30, RPL35A, RPL36A, RPL37A, RPL6, RPL7, RPLP0, RPLP1, RPN1, RPS11, RPS12, RPS2, RPS24, RPS26, RPS3A, RPS8, SFXN1, SLC1A5, SLC25A3, SLC25A6, SNRPD2, STXBP4, TF, TGM4, THRAP3, TMPRSS13, UQCRC2, VPS13D, WDR77, WWP1, WWP2, YBX1, YWHAQ, ZNF66, ZYX

Column: mmc2.xlsx-Sheet_1-Only_Flag
Caption: Multimedia component 2
Genes (84): ACADM, AHNAK, ALDOA, ARPC5, ATAD3B, AZGP1, BAG6, CAD, CALM3, CALML5, CCT2, CFL1, CSDE1, CST6, DEFA1, DHFR, DNAJC7, DSC3, DUT, EEF2, EIF3G, EIF4G1, ELOB, ERLIN1, FABP5, FLNA, G3BP1, GAPDH, GLO1, GOLGA2, GSDMA, H2AC1, HBZ, HCFC1, HDLBP, HGF, HMGB2, HOOK1, HSP90AB1, IMMT, KIF5B, LGALS7, LSM12, MAGED2, MYH9, MYL12B, NACA, NUP62, OBI1, P4HA1, PCLO, PDLIM5, PFDN2, PGAM5, PKM, PLCB3, PLEC, PRDX3, PRRC2C, PRSS1, PSAP, PTCHD3, RBBP4, RCN1, RPL18A, RPS16, RPS4X, S100A7, SBSN, SDF4, SEC13, SEPTIN9, SFN, SKP1, SLC25A1, SLK, SNRPB, SPRR1B, TECR, TOMM22, TPM3, TUBB2A, UBXN1, YTHDF2

Column: mmc2.xlsx-Sheet_1-pVI_AND_Flag
Caption: Multimedia component 2
Genes (106): ACTB, ALB, ARF4, ATP5F1C, BAG2, C1QBP, CALU, CASP14, CAT, CNBP, DCD, DDX17, DNAJA1, DNAJA2, DNAJB6, DSC1, DSG1, DSP, EEF1A1, EIF5A, EMD, ENO1, FAM133B, FLG, FLG2, GGCT, H1-3, H4C1, HBB, HMGB1, HNRNPH1, HNRNPK, HNRNPM, HRNR, HSPA1B, HSPA5, HSPA8, HSPA9, HSPB1, HSPD1, IRS4, JUP, KCTD17, KCTD2, KCTD5, KIF11, KLK11, LMNA, MLF2, MYL6, NONO, PABPC1, PCBP3, PIP, PLG, PPIA, PRDX1, PRDX2, PRKDC, PRSS3, PSMD3, RCN2, RPL10A, RPL13, RPL15, RPL23, RPL28, RPL31, RPL36, RPL38, RPL4, RPL7A, RPL8, RPLP2, RPS10, RPS14, RPS18, RPS19, RPS20, RPS23, RPS25, RPS27, RPS3, RPS6, RUVBL1, S100A8, S100A9, SERPINB12, SFPQ, SLC25A11, SLC25A5, SPRR2G, TADA2B, TGM3, TRIM21, TUBA1B, TUBB, TUBB2B, TUBB4B, TUFM, TXN, TXNDC12, UBA52, VIM, YWHAE, YY1

Column: mmc3.xlsx-Sheet_1-Only_pVI
Caption: Multimedia component 3
Genes (94): ACAN, ACTA2, ARPIN, ATP1A1, ATP5F1A, BCLAF1, C4A, CDK13, CYC1, DDB1, DDX5, DHCR7, DNAJC10, EEF1D, EFCAB6, ERH, H1-10, H2BC1, H3C1, HACD3, HAX1, HBA1, HNRNPC, IMPDH2, ITCH, LBR, LMNB1, MIF, NEDD4, NEDD4L, NKAP, NPM1, NUCLEOLIN, PABPC4, PCNA, PDE10A, PKP1, PLBD2, PPM1B, PRELP, PRMT5, PSMC4, PSMC5, RAB15, RECQL, RPL10, RPL12, RPL13A, RPL14, RPL17, RPL18, RPL19, RPL21, RPL23A, RPL24, RPL26, RPL27, RPL27A, RPL3, RPL30, RPL35A, RPL36A, RPL37A, RPL6, RPL7, RPLP0, RPLP1, RPN1, RPS11, RPS12, RPS2, RPS24, RPS26, RPS3A, RPS8, SFXN1, SLC1A5, SLC25A3, SLC25A6, SNRPD2, STXBP4, TF, TGM4, THRAP3, TMPRSS13, UQCRC2, VPS13D, WDR77, WWP1, WWP2, YBX1, YWHAQ, ZNF66, ZYX

Column: mmc3.xlsx-Sheet_1-Only_autophagy
Caption: Multimedia component 3
Genes (221): AMBRA1, APOL1, ARNT, ARSA, ARSB, ATF4, ATF6, ATG10, ATG101, ATG12, ATG13, ATG14, ATG16L1, ATG16L2, ATG2A, ATG2B, ATG3, ATG4A, ATG4B, ATG4C, ATG4D, ATG5, ATG7, ATG9A, ATG9B, ATIC, BAG1, BAK1, BAX, BCL2, BCL2L1, BECN1, BID, BIRC5, BIRC6, BNIP1, BNIP3, BNIP3L, CALCOCO2, CAMKK2, CANX, CAPN1, CAPN10, CAPN2, CAPNS1, CASP1, CASP3, CASP4, CASP8, CCL2, CCR2, CD46, CDKN1A, CDKN1B, CDKN2A, CFLAR, CHMP2B, CHMP4B, CLN3, CTSB, CTSD, CTSL, CX3CL1, CXCR4, DAPK1, DAPK2, DDIT3, DIRAS3, DLC1, DNAJB1, DNAJB9, DRAM1, EDEM1, EEF2, EEF2K, EGFR, EIF2AK2, EIF2AK3, EIF2S1, EIF4EBP1, EIF4G1, ERBB2, ERN1, ERO1A, FADD, FAS, FKBP1A, FKBP1B, FOS, FOXO1, FOXO3, GAA, GABARAP, GABARAPL1, GABARAPL2, GAPDH, GNAI3, GOPC, GRID1, GRID2, HDAC1, HDAC6, HGS, HIF1A, HSP90AB1, HSPA5, HSPA8, HSPB8, IFNG, IKBKB, IKBKE, IL24, IRGM, ITGA3, ITGA6, ITGB1, ITGB4, ITPR1, KIF5B, KLHL24, LAMP1, LAMP2, MAP1LC3A, MAP1LC3B, MAP1LC3C, MAP2K7, MAPK1, MAPK3, MAPK8, MAPK8IP1, MAPK9, MBTPS2, MLST8, MTMR14, MTOR, MYC, NAF1, NAMPT, NBR1, NCKAP1, NFE2L2, NFKB1, NKX2-3, NLRC4, NPC1, NRG1, NRG2, NRG3, P4HB, PARP1, PEA15, PELP1, PEX14, PEX3, PIK3C3, PIK3CB, PIK3R4, PINK1, PPP1R15A, PRKAB1, PRKAR1A, PRKCD, PRKCQ, PRKN, PTEN, PTK6, RAB11A, RAB1A, RAB24, RAB33B, RAB5A, RAB7A, RAC1, RACK1, RAF1, RB1, RB1CC1, RELA, RGS19, RHEB, RPS6KB1, RPTOR, RUBCN, SAR1A, SERPINA1, SESN2, SH3GLB1, SIRT1, SIRT2, SPHK1, SPNS1, SQSTM1, ST13, STK11, SUPT20H, TBK1, TM9SF1, TMEM74, TNFSF10, TP53, TP53INP2, TP63, TP73, TSC1, TSC2, TUSC1, ULK1, ULK2, ULK3, USP10, UVRAG, VAMP3, VAMP7, VEGFA, VMP1, WDFY3, WDR45, WDR45B, WIPI1, WIPI2, ZFYVE1
